Paper: PMC7734330
Gene lists read by software from the paper's tables and supplementary files (Rummagene). Names were converted to human gene symbols, whatever the organism studied; row order is not kept.

Column: fonc-10-593578.nxml--Partner_gene
Caption: The NTRK fusions that have been reported in GBM are shown in **Table 1**  NTRK fusions identified in GBMBCANNFASCARHGEF2ARHGEF11CHTOPAFAP1TPM3MEF2DCD247LMNAGKAPKCTD8TBC1D2BCRPRKAR2APAIP1EML4ZNF710CEMIP (KIAA1199)DLG1
Genes (19): AFAP1 ARHGEF11 ARHGEF2 BCAN BCR CD247 CHTOP DLG1 DLGAP1 EML4 KCTD8 LMNA MEF2D NFASC PAIP1 PRKAR2A TBC1D2 TPM3 ZNF710
